Paper: PMC9821650
Source: Rummagene, which extracts columns of genes from supplementary tables. Genes are given as human symbols even where the study used another organism, and not in the table's order.

Column: ijms-24-00773.nxml--Regulatory_Proteins_of_m
Genes (7): METTL14, YTHDF1, IGF2BP2, ALKBH5, FTO, METTL3, YTHDF2
